Paper: PMC13677947
Source: Rummagene, which extracts columns of genes from supplementary tables. Genes are given as human symbols even where the study used another organism, and not in the table's order.

Column: mmc1.docx-19-Table_S20_Cox_regression_based_mediation_analysis_of_candidate_proteomic_features_linking_the_cardiometabolic_health_frailty_phenotype_to_AF_and_HF_1
Genes (35): ACE2, ADA2, ADGRG2, ADIPOQ, APLP1, CA14, CA6, CCN5, CEACAM16, CTSB, DPT, EFNA4, FABP4, FAM20A, FGFBP1, GAL, GRN, GSN, HAVCR1, HYAL1, IGFBP1, IL18, LGALS4, MEP1A, NCS1, NHLRC3, NRCAM, REN, SCARA5, SEZ6L, SFRP1, SNCG, TNFRSF10A, UMOD, VEGFB

Column: mmc1.docx-20-Table_S21_Multistate_mediation_analysis_of_candidate_proteomic_features_linking_the_cardiometabolic_health_frailty_phenotype_to_AF_HF_Comorbidity_progression_1
Genes (32): ACE2, ADA2, ADGRG2, ADIPOQ, AGER, APLP1, CA6, CCN5, CEACAM16, CTSB, DPT, EFNA4, FABP4, FAM20A, FGFBP1, GAL, GRN, GSN, HAVCR1, IGFBP1, IL18, LGALS4, MEP1A, NHLRC3, REN, SERPINA6, SEZ6L, SFRP1, SNCG, TNFRSF10A, UMOD, VEGFB

Column: mmc2.xlsx-Supplementary_Data_1-Supplementary_Data_1_Correlation_of_2072_proteins_with_Cardiometabolic_Health
Genes (2059): A1BG, AAMDC, AARSD1, ABCA2, ABHD14B, ABL1, ABRAXAS2, ACAA1, ACADSB, ACAN, ACE, ACE2, ACOT13, ACOX1, ACP1, ACP5, ACRBP, ACSL1, ACTA2, ACVRL1, ACY1, ACY3, ACYP1, ADA, ADA2, ADAM12, ADAM15, ADAM22, ADAM8, ADAM9, ADAMTS1, ADAMTS13, ADAMTS15, ADAMTS16, ADAMTS4, ADAMTS8, ADAMTSL2, ADAMTSL5, ADD1, ADGRB3, ADGRD1, ADGRE1, ADGRE2, ADGRE5, ADGRF5, ADGRG1, ADGRG2, ADH1B, ADH4, ADIPOQ, ADM, AFAP1, AFM, AGER, AGR2, AGR3, AGRN, AGRP, AGXT, AHCY, AHNAK, AHNAK2, AHSG, AHSP, AIF1, AIFM1, AK1, AK2, AKAP12, AKR1B1, AKR1B10, AKR1C4, AKR7L, AKT1S1, AKT2, AKT3, ALCAM, ALDH1A1, ALDH2, ALDH3A1, ALDH5A1, ALPP, AMBN, AMBP, AMFR, AMIGO2, AMN, AMOT, AMOTL2, AMPD3, AMY2A, AMY2B, ANG, ANGPT1, ANGPT2, ANGPTL2, ANGPTL3, ANGPTL4, ANGPTL7, ANKMY2, ANKRD54, ANPEP, ANXA1, ANXA10, ANXA11, ANXA2, ANXA3, ANXA4, ANXA5, AP1G2, AP2B1, AP3B1, AP3S2, APBB1IP, APCS, APEX1, APLP1, APOA1, APOA2, APOBR, APOC1, APOD, APOF, APOL1, APOM, APP, APPL2, APRT, ARAF, ARB2A, AREG, ARF6, ARFIP1, ARHGAP25, ARHGAP45, ARHGEF1, ARHGEF10, ARHGEF12, ARID4B, ARL13B, ARL2BP, ARSA, ARSB, ART3, ARTN, ASAH1, ASAH2, ASGR1, ASGR2, ASPN, ASPSCR1, ASRGL1, ASS1, ATG16L1, ATG4A, ATOX1, ATP1B2, ATP5IF1, ATP6AP2, ATP6V1F, ATP6V1G1, ATP6V1G2, ATRAID, ATRN, ATXN10, ATXN2, ATXN2L, ATXN3, AXIN1, AXL, AZI2, AZU1, B2M, B3GAT3, B3GNT7, B4GALT1, B4GAT1, BACC1, BACH1, BAG3, BAG4, BAG6, BAIAP2, BANK1, BAX, BCAN, BCAT1, BCHE, BCL2, BCL2L1, BCL2L11, BCL2L15, BCR, BDNF, BECN1, BGLAP, BGN, BID, BIN2, BIRC2, BLMH, BLNK, BLOC1S3, BLVRB, BMP10, BMP4, BMP6, BMPER, BNIP2, BNIP3L, BOC, BOLA1, BPIFB1, BPIFB2, BRAP, BRDT, BRK1, BRSK2, BSG, BST2, BTC, BTD, BTN2A1, BTN3A2, C19orf12, C1QA, C1QTNF1, C1QTNF5, C1QTNF6, C1QTNF9, C1R, C1RL, C1S, C1orf116, C1orf56, C2, C2CD2L, C2orf69, C3, C4BPB, C5, C8B, C9, C9orf40, CA1, CA13, CA14, CA2, CA3, CA5A, CA6, CA7, CA9, CACNB3, CACYBP, CALB1, CALB2, CALCA, CALCB, CALCOCO1, CALCOCO2, CAMKK1, CAMLG, CAMSAP1, CANT1, CAPG, CARHSP1, CASC3, CASP1, CASP10, CASP2, CASP3, CASP7, CASP8, CASP9, CAT, CBLIF, CBLN4, CBS, CC2D1A, CCDC134, CCDC80, CCL11, CCL13, CCL14, CCL15, CCL16, CCL17, CCL18, CCL19, CCL2, CCL20, CCL21, CCL22, CCL23, CCL24, CCL25, CCL26, CCL27, CCL3, CCL4, CCL5, CCL7, CCL8, CCN1, CCN2, CCN3, CCN4, CCN5, CCS, CCT5, CD101, CD109, CD160, CD163, CD164, CD1C, CD2, CD200, CD200R1, CD207, CD209, CD22, CD226, CD244, CD248, CD27, CD274, CD28, CD2AP, CD300A, CD300C, CD300E, CD300LF, CD300LG, CD302, CD33, CD34, CD36, CD38, CD4, CD40, CD40LG, CD46, CD48, CD5, CD58, CD59, CD6, CD63, CD69, CD7, CD72, CD74, CD79B, CD80, CD83, CD84, CD8A, CD93, CD99L2, CDA, CDC26, CDC27, CDC37, CDC42BPB, CDCP1, CDH1, CDH15, CDH2, CDH22, CDH23, CDH5, CDHR1, CDHR2, CDHR5, CDK1, CDK5RAP3, CDKN1A, CDKN2D, CDNF, CDON, CEACAM1, CEACAM16, CEACAM19, CEACAM20, CEACAM21, CEACAM3, CEACAM8, CEBPA, CEBPB, CELSR2, CEMIP2, CEND1, CENPF, CEP112, CEP164, CEP170, CEP20, CEP43, CEP85, CERT1, CES1, CES2, CES3, CETN2, CETN3, CFB, CFC1, CFD, CFHR2, CFHR5, CFI, CFP, CGA, CGREF1, CHAC2, CHAD, CHCHD10, CHCHD6, CHGA, CHGB, CHI3L1, CHL1, CHLSN, CHM, CHMP1A, CHMP6, CHRDL1, CHRDL2, CHRM1, CIAPIN1, CILP, CIRBP, CIT, CKAP4, CKB, CLEC10A, CLEC11A, CLEC12A, CLEC1B, CLEC3B, CLEC4A, CLEC4C, CLEC4D, CLEC4G, CLEC4M, CLEC5A, CLEC6A, CLEC7A, CLGN, CLIC5, CLIP2, CLMP, CLPP, CLPS, CLSTN3, CLTA, CLUL1, CMC1, CMIP, CNDP1, CNP, CNPY4, CNST, CNTN1, CNTN3, CNTN4, CNTN5, COCH, COL15A1, COL18A1, COL1A1, COL28A1, COL2A1, COL3A1, COL4A1, COL5A1, COL6A3, COLEC12, COMMD1, COMP, COMT, COPB2, CORO1A, COX5B, COX6B1, CPA1, CPA2, CPB1, CPB2, CPE, CPM, CPPED1, CPQ, CPVL, CPXM1, CPXM2, CR1, CR2, CRACR2A, CRADD, CREBZF, CREG1, CRELD1, CRELD2, CRH, CRHBP, CRIP2, CRISP2, CRISP3, CRKL, CRLF1, CRTAC1, CRTAP, CRYBB1, CRYGD, CRYM, CRYZL1, CSDE1, CSF1, CSF1R, CSF2, CSF2RA, CSF3, CSF3R, CSNK1D, CSNK2A1, CSPG4, CSPG5, CST3, CST7, CSTB, CTBS, CTF1, CTHRC1, CTRB1, CTRC, CTRL, CTSB, CTSC, CTSD, CTSE, CTSH, CTSL, CTSO, CTSZ, CWC15, CX3CL1, CXADR, CXCL1, CXCL10, CXCL11, CXCL12, CXCL13, CXCL16, CXCL17, CXCL3, CXCL5, CXCL6, CXCL8, CXCL9, CYB5R2, CYTL1, DAAM1, DAB2, DAG1, DAPK2, DAPP1, DARS1, DBI, DBN1, DBNL, DCBLD2, DCN, DCTD, DCTN1, DCTN2, DCTN6, DCTPP1, DCXR, DDAH1, DDC, DDHD2, DDI2, DDR1, DDT, DDX25, DECR1, DENR, DFFA, DGCR6, DGKA, DGKZ, DHPS, DHRS4L2, DIABLO, DIPK2B, DKK1, DKK3, DKK4, DKKL1, DLG4, DLK1, DLL1, DMD, DMP1, DNAJA2, DNAJA4, DNAJB1, DNAJB14, DNAJB2, DNAJB6, DNAJB8, DNAJC21, DNAJC6, DNAJC9, DNER, DNLZ, DNM1, DNM3, DNMBP, DNPEP, DNPH1, DOK1, DOK2, DPEP1, DPP6, DPP7, DPT, DPY30, DRC8, DRG2, DSC2, DSCAM, DSG2, DSG4, DTD1, DTNB, DTX3, DTYMK, DUSP29, DUT, DXO, DYNLT1, DYNLT3, EBAG9, ECHDC3, ECHS1, ECI2, ECM1, EDAR, EDF1, EDN1, EEF1D, EFCAB14, EFHD1, EFNA1, EFNA4, EGF, EGFL7, EGFLAM, EGLN1, EHBP1, EHD3, EIF2AK2, EIF2AK3, EIF2S2, EIF4B, EIF4E, EIF4EBP1, EIF4G1, EIF4G3, EIF5, ELAC1, ELN, ELOA, ELOB, ENAH, ENG, ENO1, ENO2, ENO3, ENOX2, ENPP5, ENPP6, ENPP7, ENSA, ENTPD2, ENTPD5, ENTR1, EPCAM, EPHA1, EPHA2, EPHX2, EPO, EPPK1, EPS8L2, ERBB2, ERBB3, ERBB4, ERBIN, EREG, ERI1, ERMAP, ERN1, ERP29, ERP44, ESAM, ESM1, ESYT2, EVI5, EZR, F10, F11, F11R, F12, F13B, F2, F2R, F3, F7, F9, FABP1, FABP2, FABP3, FABP4, FABP5, FABP9, FADD, FAM13A, FAM20A, FAM3B, FAM3C, FAM3D, FAP, FARSA, FAS, FASLG, FBLN2, FBP1, FCAMR, FCAR, FCER2, FCGR2A, FCGR2B, FCN1, FCN2, FCRL1, FCRL2, FCRL3, FCRL5, FCRL6, FCRLB, FDX1, FDX2, FEN1, FES, FETUB, FGA, FGD3, FGF2, FGF21, FGF23, FGF5, FGFBP1, FGFBP2, FGFBP3, FGFR2, FGL1, FGR, FHIT, FIS1, FKBP14, FKBP1B, FKBP4, FKBP5, FKBP7, FKBPL, FLI1, FLT3, FLT3LG, FLT4, FMNL1, FMR1, FN1, FNDC1, FNTA, FOLR1, FOLR2, FOXJ3, FOXO1, FOXO3, FRMD4B, FRZB, FST, FSTL1, FSTL3, FTCD, FUCA1, FUOM, FURIN, FUS, FUT8, FXN, FXYD5, FYB1, GAD1, GADD45GIP1, GAL, GALNT10, GALNT3, GALNT7, GAPDH, GAS2, GASK1A, GAST, GATD3, GBA1, GBP1, GBP2, GBP4, GCC1, GCG, GCHFR, GCLM, GCNT1, GDF15, GDF2, GDNF, GET3, GFAP, GFER, GFRA1, GFRA3, GGACT, GGCT, GGH, GGT1, GH1, GHR, GHRL, GIGYF2, GIMAP7, GIMAP8, GIP, GIPC2, GIPC3, GIT1, GLA, GLB1, GLI2, GLO1, GLOD4, GLP1R, GLRX, GLRX5, GLYR1, GM2A, GMFG, GMPR, GMPR2, GNAS, GNE, GNLY, GNPDA2, GOLGA3, GOLM2, GOPC, GORASP2, GOT1, GP1BA, GP1BB, GP2, GP5, GP6, GPC5, GPD1, GPHA2, GPI, GPKOW, GPNMB, GPR158, GPR15LG, GPR37, GPRC5C, GRAP2, GRHPR, GRK5, GRN, GRP, GRPEL1, GRSF1, GSN, GSR, GSTA1, GSTA3, GTPBP2, GUCA2A, GUSB, GYS1, GZMA, GZMB, GZMH, HAGH, HAO1, HARS1, HAVCR1, HAVCR2, HBEGF, HCLS1, HDGF, HDGFL2, HEG1, HEPACAM2, HEPH, HEXIM1, HGF, HGFAC, HGS, HHEX, HIP1R, HJV, HLA-E, HMBS, HMCN2, HMGCL, HMOX1, HMOX2, HNMT, HNRNPK, HNRNPUL1, HPCAL1, HPSE, HRC, HRG, HS1BP3, HS3ST3B1, HS6ST1, HSD11B1, HSD17B14, HSD17B3, HSDL2, HSPA1A, HSPA2, HSPB1, HSPB6, HSPG2, HTRA2, HYAL1, HYOU1, ICA1, ICAM1, ICAM3, ICAM4, ICOSLG, IDI2, IDO1, IDS, IDUA, IFI30, IFIT3, IFNAR1, IFNGR2, IFNL1, IFNLR1, IFT20, IGBP1, IGDCC4, IGF1R, IGF2R, IGFBP1, IGFBP2, IGFBP3, IGFBP4, IGFBP6, IGFBP7, IGFBPL1, IGHMBP2, IGSF3, IGSF8, IGSF9, IKBKG, IL10RA, IL10RB, IL12B, IL12RB1, IL12RB2, IL13RA1, IL16, IL17C, IL17RA, IL17RB, IL18, IL18BP, IL18R1, IL19, IL1B, IL1R1, IL1R2, IL1RAP, IL1RN, IL2RA, IL2RG, IL32, IL34, IL36R, IL6, IL6R, IL6ST, IL7, IL7R, ILKAP, IMMT, IMPA1, IMPACT, ING1, INHBB, INHBC, INPP1, INPP5D, INPP5J, INPPL1, INSL4, INSL5, IPCEF1, IQGAP2, IRAG2, IRAK1, IRAK4, ISM1, IST1, ITGA11, ITGA5, ITGA6, ITGAL, ITGAV, ITGB1, ITGB1BP1, ITGB1BP2, ITGB2, ITGB6, ITGBL1, ITIH1, ITIH3, ITIH4, ITPA, ITPR1, JAM2, JAM3, JPT2, JUN, KAZN, KCTD5, KDR, KEL, KHK, KIAA0319, KIAA1549, KIAA1549L, KIF1C, KIF22, KIFBP, KIRREL2, KIT, KITLG, KLB, KLF4, KLK10, KLK13, KLK14, KLK4, KLK6, KLK7, KLK8, KLKB1, KLRB1, KLRD1, KLRF1, KLRK1, KRT18, KRT19, KRT5, KRT8, KYAT1, KYNU, L3HYPDH, LACRT, LACTB2, LAIR1, LAIR2, LAMA4, LAMB1, LAMP1, LAMP2, LAMP3, LAP3, LARP1, LAT, LAT2, LATS1, LAYN, LBP, LBR, LCAT, LCN2, LCP1, LDLR, LDLRAP1, LECT2, LEFTY2, LEO1, LEP, LEPR, LETM1, LGALS1, LGALS3, LGALS3BP, LGALS4, LGALS8, LGALS9, LGMN, LHPP, LIF, LILRA2, LILRA5, LILRA6, LILRB1, LILRB2, LILRB4, LILRB5, LMNB1, LMNB2, LMOD1, LONP1, LPA, LPCAT2, LPL, LPO, LPP, LRCH4, LRG1, LRIG1, LRIG3, LRP1, LRP11, LRPAP1, LRRC25, LRRC38, LRRC59, LRRFIP1, LRRN1, LRTM2, LSP1, LTA, LTB, LTBP2, LTBP3, LUZP2, LY75, LY9, LY96, LYAR, LYN, LYPD8, LYZL2, LZTFL1, M6PR, MAD1L1, MAEA, MAGED1, MAMDC2, MAMDC4, MAN1A2, MAN2B2, MANF, MANSC1, MAP2, MAP2K1, MAP2K6, MAP3K5, MAP4K5, MAPK13, MAPK9, MAPKAPK2, MARCO, MARS1, MASP1, MATN2, MATN3, MAVS, MAX, MB, MBL2, MCAM, MCEMP1, MCFD2, MCTS1, MDH1, MDK, MECR, MED18, MEGF9, MEP1A, MEP1B, MERTK, MESD, MET, METAP1D, METAP2, MFAP5, MFGE8, MGLL, MGMT, MICALL2, MIF, MINDY1, MINK1, MITD1, MKI67, MLN, MME, MMP1, MMP10, MMP12, MMP13, MMP3, MMP7, MMP8, MMP9, MNAT1, MNDA, MOCS2, MOG, MPHOSPH8, MPI, MPIG6B, MPO, MPRIP, MRC1, MRI1, MRPL24, MRPL46, MRPL58, MSMB, MSR1, MSRA, MST1, MSTN, MTDH, MTHFSD, MTIF3, MTSS1, MTSS2, MTUS1, MUC13, MUC16, MUC2, MVK, MXRA8, MYBPC1, MYBPC2, MYCBP2, MYDGF, MYH9, MYL3, MYL4, MYO9B, MZB1, MZT1, NAA10, NAA80, NAAA, NACC1, NADK, NAGK, NAGPA, NAMPT, NAP1L4, NAPRT, NARS1, NBL1, NBN, NCAM1, NCAM2, NCAN, NCF2, NCK2, NCR1, NCR3LG1, NCS1, NDRG1, NDUFA5, NDUFB7, NDUFS6, NECAP2, NECTIN2, NEDD4L, NEDD9, NEFL, NEK7, NEO1, NEXN, NFASC, NFAT5, NFATC1, NFATC3, NFE2, NFIC, NFKB1, NFKBIE, NFU1, NFX1, NFYA, NGRN, NHERF1, NHERF2, NHLRC3, NID1, NID2, NIT1, NIT2, NME1, NME3, NMI, NMNAT1, NMRK2, NMT1, NOMO1, NOS1, NOS3, NOTCH2, NOTCH3, NPC2, NPDC1, NPHS1, NPL, NPPB, NPPC, NPR1, NPTX2, NPTXR, NPY, NRCAM, NRGN, NRP1, NRTN, NSFL1C, NT5C, NT5C1A, NT5C3A, NT5E, NTRK2, NTRK3, NUB1, NUCB2, NUDC, NUDT16, NUDT5, NUMB, NXPH1, NXPH3, OBP2B, OCLN, ODAM, OGA, OGFR, OGN, OLR1, OMD, OMG, OPHN1, OPLAH, OPTC, ORM1, OSCAR, OSM, OTUD6B, OTUD7B, OXCT1, OXT, P4HB, PACS2, PADI2, PADI4, PAFAH2, PAG1, PAGR1, PAK4, PALM, PALM2AKAP2, PAM, PAMR1, PARD3, PARK7, PARP1, PAXX, PBK, PBLD, PBXIP1, PCBD1, PCBP2, PCDH1, PCDH17, PCDH7, PCDH9, PCSK7, PCSK9, PCYT2, PDAP1, PDCD1, PDCD5, PDCD6, PDE5A, PDGFA, PDGFB, PDGFC, PDGFRB, PDIA3, PDIA4, PDIA5, PDLIM5, PDLIM7, PDP1, PDZD2, PDZK1, PEBP1, PECAM1, PECR, PENK, PEPD, PER3, PF4, PFKFB2, PGD, PGF, PGLYRP1, PGLYRP2, PHACTR2, PHLDB1, PHOSPHO1, PHYKPL, PI16, PI3, PIBF1, PIGR, PIK3AP1, PIK3IP1, PIKFYVE, PILRA, PILRB, PINLYP, PKD2, PKLR, PKN3, PLA2G10, PLA2G15, PLA2G1B, PLA2G4A, PLAT, PLAUR, PLB1, PLCB2, PLEKHO1, PLG, PLIN1, PLIN3, PLPBP, PLSCR3, PLTP, PLXNA4, PLXNB2, PLXNB3, PM20D1, PMM2, PMS1, PMVK, PNLIPRP1, PNMA1, PODXL2, POF1B, POLR2F, POMC, PON1, PON2, PON3, POSTN, PPBP, PPCDC, PPIB, PPIF, PPL, PPM1F, PPME1, PPP1CC, PPP1R12A, PPP1R12B, PPP1R14A, PPP1R2, PPP1R9B, PPP2R5A, PPP3R1, PPY, PQBP1, PRAP1, PRCP, PRDX1, PRDX2, PRDX3, PRDX5, PRDX6, PREB, PRG2, PRKAB1, PRKAR1A, PRKAR2A, PRKD2, PRKG1, PRKRA, PROC, PROCR, PROK1, PROS1, PRR4, PRRT3, PRSS2, PRSS22, PRSS8, PRTFDC1, PRTN3, PRUNE2, PSAP, PSG1, PSIP1, PSMD1, PSMD9, PSME1, PSME2, PSMG3, PSMG4, PSPN, PSRC1, PTEN, PTGDS, PTGES2, PTGR1, PTH, PTH1R, PTK7, PTN, PTP4A3, PTPN1, PTPRB, PTPRC, PTPRH, PTPRK, PTPRM, PTPRN2, PTPRR, PTPRS, PTPRZ1, PTRHD1, PTS, PTX3, PVR, PXN, PYY, PZP, QDPR, QPCT, QSOX1, RAB10, RAB11FIP3, RAB27B, RAB2B, RAB33A, RAB44, RAB6A, RABEP1, RABEPK, RABGAP1L, RAD23B, RAD51, RALY, RANBP1, RANBP2, RAPGEF2, RARRES1, RARRES2, RASSF2, RBFOX3, RBKS, RBM17, RBP5, RBP7, RBPMS2, RCC1, RCOR1, RECK, REEP4, REG1A, REG3A, REG4, RELT, REN, REPS1, RET, RETN, RFC4, RGCC, RGMA, RGS10, RHOC, RIDA, RIGI, RILP, RILPL2, RNASE1, RNASE10, RNASE3, RNASE4, RNASE6, RNASEH2A, RNASET2, RNF149, RNF41, RNF43, RNF5, ROBO1, ROBO2, ROBO4, ROR1, RP2, RPE, RPL14, RRAS, RRM2, RRM2B, RTN4IP1, RTN4R, RWDD1, S100A11, S100A12, S100A13, S100A14, S100A4, S100P, SAA4, SAFB2, SAMD9L, SART1, SAT2, SATB1, SAXO6, SBSN, SCAMP3, SCARA5, SCARB2, SCARF1, SCARF2, SCG2, SCG3, SCGB1A1, SCGB2A2, SCGB3A1, SCGB3A2, SCGN, SCLY, SCN4B, SCPEP1, SCRG1, SCRIB, SCRN1, SDC1, SDC4, SDCCAG8, SDHB, SDK2, SEC31A, SEL1L, SELE, SELL, SELP, SELPLG, SEMA3F, SEMA4D, SEMA7A, SEPTIN8, SEPTIN9, SERPINA11, SERPINA12, SERPINA4, SERPINA5, SERPINA6, SERPINA7, SERPINA9, SERPINB1, SERPINB6, SERPINB8, SERPINB9, SERPIND1, SERPINE1, SERPINE2, SERPINF1, SERPINF2, SERPING1, SERPINH1, SESTD1, SETMAR, SEZ6, SEZ6L, SEZ6L2, SF3B4, SFRP1, SFRP4, SGSH, SH2B3, SH2D1A, SH3BP1, SH3GLB2, SHBG, SHISA5, SHMT1, SIAE, SIGLEC1, SIGLEC10, SIGLEC6, SIGLEC7, SIGLEC8, SIGLEC9, SIL1, SIRPB1, SIRT2, SIT1, SKAP1, SKAP2, SLA2, SLAMF1, SLAMF6, SLAMF8, SLC16A1, SLC27A4, SLC39A14, SLC39A5, SLIT2, SLITRK1, SLITRK2, SLITRK6, SLMAP, SLURP1, SMAD1, SMAD2, SMAD3, SMAD5, SMARCA2, SMNDC1, SMOC1, SMOC2, SMPDL3A, SMS, SMTN, SNAP23, SNAP25, SNAP29, SNAPIN, SNCA, SNCG, SNED1, SNRPB2, SNU13, SNX15, SNX2, SNX5, SNX9, SOD1, SOD2, SOD3, SORBS1, SORCS2, SORD, SORT1, SOST, SPAG1, SPARC, SPARCL1, SPART, SPINK2, SPINK4, SPINK5, SPINK6, SPINT2, SPON1, SPON2, SPP1, SPRR3, SPRY2, SPTLC1, SRC, SRP14, SRPK2, SRPX, SSC4D, SSC5D, SSH3, SSNA1, ST13, ST3GAL1, ST6GAL1, STAB2, STAM, STAMBP, STAT2, STAT5B, STAU1, STC1, STC2, STIP1, STK11, STK24, STK4, STX16, STX4, STX5, STX6, STX7, STX8, STXBP1, STXBP3, SUGP1, SUGT1, SULT2A1, SUMF2, SUOX, SUSD1, SUSD2, SUSD5, SV2A, SWAP70, SYAP1, SYT1, SYTL4, TAB2, TACC3, TACSTD2, TADA3, TAFA5, TALDO1, TANK, TARBP2, TARS1, TAX1BP1, TBC1D17, TBC1D23, TBC1D5, TBCA, TBCB, TBCC, TBL1X, TCL1A, TCN2, TCOF1, TCTN3, TDO2, TDP1, TDRKH, TEK, TF, TFF1, TFPI, TFPI2, TFRC, TG, TGFA, TGFB1, TGFB2, TGFBI, TGFBR2, TGFBR3, TGM2, THBD, THBS2, THBS4, THOP1, THTPA, THY1, TIA1, TIE1, TIGAR, TIGIT, TIMD4, TIMM10, TIMM8A, TIMP1, TIMP3, TIMP4, TIPE2, TJAP1, TK1, TLR3, TMCO5A, TMED8, TMEM106A, TMEM25, TMPRSS15, TMPRSS5, TMSB10, TNC, TNF, TNFAIP2, TNFAIP8, TNFRSF10A, TNFRSF10B, TNFRSF10C, TNFRSF11A, TNFRSF11B, TNFRSF12A, TNFRSF13B, TNFRSF13C, TNFRSF14, TNFRSF19, TNFRSF1A, TNFRSF1B, TNFRSF4, TNFRSF6B, TNFRSF9, TNFSF11, TNFSF13, TNFSF13B, TNFSF14, TNFSF8, TNIP1, TNN, TNNI3, TNXB, TOMM20, TOP1, TOP2B, TOR1AIP1, TP53, TP53I3, TPD52L2, TPK1, TPMT, TPP1, TPPP3, TPR, TPSAB1, TRAF2, TRAF3, TRDMT1, TREH, TREM2, TREML1, TREML2, TRIAP1, TRIM21, TRIM24, TRIM25, TRIM26, TRIM40, TRIM5, TRIM58, TSC22D1, TSHB, TSNAX, TSPAN1, TSPAN8, TSPYL1, TST, TTF2, TTR, TWF2, TXLNA, TXN, TXNDC15, TXNDC5, TXNDC9, TXNRD1, TYMP, TYRO3, UBAC1, UBE2L6, UBE2Z, UBXN1, UFD1, ULBP2, UMOD, UNC5D, UNC79, UPB1, UROD, UROS, USO1, USP25, USP28, USP8, VAMP5, VAMP8, VASH1, VASP, VAT1, VAV3, VCAN, VEGFA, VEGFB, VEGFC, VEGFD, VGF, VIM, VIT, VMO1, VNN1, VNN2, VPS28, VPS37A, VPS4B, VPS53, VSIG10, VSIG2, VSIG4, VSIR, VSNL1, VSTM1, VSTM2L, VTI1A, VWA1, VWC2, VWC2L, VWF, WARS1, WAS, WASF1, WASHC3, WDR46, WFDC1, WFDC12, WFIKKN1, WFIKKN2, WIF1, WNT9A, WWP2, XCL1, XG, XIAP, XRCC4, YAP1, YARS1, YES1, YJU2, YOD1, YTHDF3, YWHAQ, ZBP1, ZBTB16, ZBTB17, ZFYVE19, ZHX2, ZNRD2, ZNRF4

Column: mmc2.xlsx-Supplementary_Data_2-Supplementary_Data_2_Correlation_of_820_proteins_with_Frailty
Genes (806): A1BG, ACAA1, ACAN, ACE2, ACHE, ACP5, ACTA2, ACVRL1, ACY1, ADA2, ADAM12, ADAM8, ADAM9, ADAMTS15, ADAMTS16, ADAMTS8, ADAMTSL2, ADAMTSL5, ADGRE1, ADGRG1, ADGRG2, ADH1B, ADH4, ADIPOQ, ADM, AFM, AFP, AGER, AGR2, AGR3, AGRN, AGXT, AHNAK, AKAP12, ALDH1A1, ALDH3A1, AMBP, AMN, AMOT, AMPD3, AMY2A, AMY2B, ANG, ANGPT2, ANGPTL2, ANGPTL4, ANXA10, ANXA2, APBB1IP, APCS, APEX1, APLP1, APOA1, APOC1, APOD, APOF, APOM, AREG, ART3, ASAH2, ASGR1, ASGR2, ATRAID, AXL, AZU1, B2M, B4GALT1, B4GAT1, BACC1, BAIAP2, BAMBI, BCAN, BCHE, BCL2L15, BMP10, BMPER, BNIP3L, BOC, BPIFB2, BSG, BST2, BTN2A1, BTN3A2, C19orf12, C1QTNF1, C1QTNF9, C1RL, C1S, C1orf56, C2, C2CD2L, C3, C4BPB, C5, CA12, CA14, CA3, CA5A, CA6, CALB2, CALCA, CANT1, CAPG, CBS, CCDC80, CCER2, CCL14, CCL15, CCL16, CCL18, CCL19, CCL20, CCL21, CCL22, CCL23, CCL3, CCL7, CCN3, CCN4, CCN5, CD14, CD160, CD163, CD1C, CD200, CD209, CD22, CD248, CD27, CD274, CD276, CD28, CD2AP, CD300A, CD300C, CD300E, CD300LF, CD302, CD34, CD38, CD4, CD46, CD48, CD5, CD59, CD6, CD7, CD72, CD74, CD79B, CD80, CD83, CD8A, CD99L2, CDCP1, CDH1, CDH15, CDH2, CDHR2, CDHR5, CDON, CEACAM16, CEACAM8, CELA2A, CES1, CFB, CFC1, CFD, CFI, CFP, CHCHD10, CHCHD6, CHGA, CHGB, CHI3L1, CHRDL1, CILP, CIT, CKAP4, CKB, CLEC12A, CLEC4A, CLEC4D, CLEC4G, CLEC4M, CLEC6A, CLEC7A, CLGN, CLMP, CLSTN3, CLUL1, CNTN1, CNTN3, CNTN5, COCH, COL15A1, COL18A1, COL4A1, COL6A3, COL9A1, COLEC12, CPB2, CPE, CPM, CPXM2, CR1, CR2, CREG1, CRELD1, CRHBP, CRIM1, CRIP2, CRISP2, CRTAM, CSF1, CSF1R, CSF3, CSF3R, CST3, CST7, CSTB, CTHRC1, CTSB, CTSD, CTSL, CTSO, CTSV, CTSZ, CWC15, CXADR, CXCL10, CXCL13, CXCL16, CXCL9, DDAH1, DDC, DDT, DIPK2B, DLL1, DMP1, DNAJC9, DNER, DNM3, DPP4, DPP6, DPT, DPY30, DSC2, DSG4, DTNB, DUT, EDA2R, EDN1, EFCAB14, EFEMP1, EFNA1, EFNA4, EGFL7, EGFR, EGLN1, EIF4EBP1, ELN, ELOA, ENG, ENPP5, ENPP6, ENPP7, EPHA1, EPHA2, EPHB4, EPO, ERBB4, ERMAP, EZR, F7, F9, FABP1, FABP3, FABP4, FABP5, FAM20A, FAM3C, FAM3D, FAP, FAS, FASLG, FBLN2, FBP1, FCAMR, FCAR, FCER2, FCN1, FCRL1, FDX1, FETUB, FGA, FGF21, FGF23, FGFBP1, FGFBP2, FGFR2, FGR, FLT4, FMNL1, FOLR2, FRZB, FSTL1, FSTL3, FTCD, FUOM, FURIN, FUS, GAL, GALNT2, GAPDH, GAST, GCG, GCHFR, GCNT1, GDF15, GDF2, GDNF, GFRA1, GFRA2, GFRA3, GGH, GGT1, GGT5, GHR, GHRL, GIMAP7, GIPC2, GLA, GLO1, GM2A, GNLY, GNPDA2, GOLM2, GP2, GPC5, GPD1, GPKOW, GPR15LG, GPR37, GPRC5C, GRN, GRPEL1, GSN, GSTA1, GSTA3, GUSB, GZMA, HAO1, HAVCR1, HAVCR2, HEPH, HGF, HHEX, HIP1R, HJV, HLA-E, HNMT, HNRNPUL1, HPGDS, HSD11B1, HSPB6, HSPG2, HYAL1, ICAM1, ICOSLG, IDS, IDUA, IFI30, IFNL1, IFNLR1, IGDCC4, IGF2R, IGFBP1, IGFBP2, IGFBP4, IGFBP6, IGFBP7, IGFBPL1, IGSF21, IGSF3, IGSF8, IGSF9, IL10RB, IL12B, IL12RB1, IL13RA1, IL15, IL15RA, IL16, IL17C, IL18, IL18BP, IL18R1, IL19, IL1RAP, IL1RN, IL2RA, IL33R, IL36R, IL4R, IL6, IL7R, IMMT, INHBB, INHBC, INPP5D, INSL5, ISM1, ITGA11, ITGA2, ITGA5, ITGAL, ITGAM, ITGAV, ITGB1, ITGB5, ITGB6, ITGBL1, ITIH3, ITIH4, KCTD5, KIF1C, KIT, KITLG, KLF4, KLK4, KLRB1, KLRD1, KLRF1, KLRK1, KRT18, KRT19, KRT8, KYNU, L1CAM, LACRT, LAG3, LAIR1, LAIR2, LAMP3, LAYN, LBP, LBR, LCAT, LCN15, LCN2, LDLR, LECT2, LEP, LEPR, LETM1, LGALS1, LGALS3, LGALS3BP, LGALS4, LGALS9, LIFR, LILRA2, LILRA5, LILRB1, LILRB2, LILRB4, LMNB1, LMNB2, LPCAT2, LPL, LRCH4, LRIG1, LRIG3, LRP11, LRRC25, LRRN1, LRTM2, LSP1, LTBP3, LTBR, LY6D, LY9, LY96, MAD1L1, MAMDC2, MANSC1, MARCO, MCAM, MDK, MEGF10, MELTF, MEP1A, MERTK, MET, MFAP5, MMP12, MMP7, MMP8, MMP9, MNDA, MOG, MPO, MRC1, MSR1, MTUS1, MUC13, MVK, MXRA8, MYBPC1, MYL3, MYOC, MZB1, NADK, NAMPT, NBL1, NBN, NCAM1, NCAM2, NCAN, NCF2, NCR1, NCR3LG1, NCS1, NEB, NECTIN2, NECTIN4, NELL1, NELL2, NFASC, NHLRC3, NME3, NMNAT1, NOMO1, NOS1, NOS3, NPC2, NPDC1, NPL, NPPC, NPTXR, NRCAM, NRP1, NT5C1A, NTRK3, NUCB2, NXPH3, OBP2B, OCLN, OGN, OLR1, OMD, OMG, ORM1, OSCAR, OSM, OSMR, OXT, PAG1, PALM, PALM2AKAP2, PAMR1, PARP1, PAXX, PBLD, PCBD1, PCSK9, PDCD1, PDCD1LG2, PDGFC, PDGFRA, PDZK1, PEPD, PGF, PGLYRP1, PHLDB1, PHOSPHO1, PI3, PIGR, PIK3IP1, PILRA, PILRB, PLA2G15, PLA2G1B, PLA2G2A, PLAT, PLAUR, PLB1, PLIN1, PLTP, PLXNB2, POF1B, POLR2F, PON1, PON2, PON3, PPL, PRAP1, PRCP, PRG2, PRND, PROK1, PRSS8, PRTG, PRTN3, PSAP, PSIP1, PSME2, PSMG3, PSMG4, PTGDS, PTH, PTH1R, PTN, PTP4A3, PTPRC, PTPRK, PTPRZ1, PTS, PXN, PYY, PZP, QPCT, RAB44, RAB6A, RARRES2, RASSF2, RBFOX3, RBKS, RBP5, RBP7, REG3A, RELT, REN, RETN, RGMA, RIDA, RNASE1, RNASE10, RNASE3, RNASE4, RNASE6, RNASET2, RNF149, ROBO1, RTN4R, S100A11, S100A12, S100A13, S100P, SART1, SCARA5, SCARB2, SCGB3A2, SCPEP1, SCRG1, SCT, SDC1, SEL1L, SELE, SELENOP, SEMA3F, SEMA7A, SEPTIN8, SERPINA3, SERPINA6, SERPINA7, SERPINB8, SERPIND1, SERPINF1, SERPINI1, SETMAR, SEZ6, SEZ6L, SFRP1, SHBG, SHISA5, SIGLEC1, SIGLEC10, SIGLEC5, SIGLEC6, SIGLEC7, SIGLEC8, SIGLEC9, SIRPB1, SIT1, SKAP1, SLAMF6, SLAMF8, SLC16A1, SLC39A5, SLITRK1, SLITRK2, SLURP1, SMNDC1, SMOC1, SMPDL3A, SNCG, SNRPB2, SORBS1, SORCS2, SOST, SPINK1, SPINK4, SPINK6, SPON1, SPON2, SPP1, SPRR3, SRP14, SSC4D, SSC5D, ST3GAL1, ST6GAL1, STAB2, STC1, SULT2A1, TACSTD2, TAFA5, TALDO1, TCL1A, TCN2, TCOF1, TCTN3, TFF1, TFF2, TFF3, TFPI2, TFRC, TGFA, TGFB1, TGFBR2, TGOLN2, THBD, THBS2, THOP1, THY1, TIGIT, TIMD4, TIMP1, TIMP4, TINAGL1, TMPRSS5, TMSB10, TNF, TNFRSF10A, TNFRSF10B, TNFRSF11A, TNFRSF12A, TNFRSF13B, TNFRSF13C, TNFRSF14, TNFRSF19, TNFRSF1A, TNFRSF1B, TNFRSF21, TNFRSF4, TNFRSF6B, TNFRSF8, TNFRSF9, TNFSF13, TNFSF13B, TNFSF14, TNFSF8, TNR, TNXB, TOP2B, TPP1, TPR, TREH, TREM2, TREML2, TXNDC15, UBE2L6, ULBP2, UMOD, UPB1, USP28, VASN, VCAM1, VEGFA, VEGFB, VEGFD, VGF, VIT, VMO1, VNN1, VNN2, VSIG2, VSIG4, VSTM1, VSTM2L, VWA1, VWC2, VWC2L, VWF, WFDC12, WFDC2, WFIKKN2, XCL1, XG, XPNPEP2, YAP1, ZBTB17, ZHX2, ZNRD2

Column: mmc2.xlsx-Supplementary_Data_5-Supplementary_Data_5_Elastic_Net_selected_cardiometabolic_health_related_proteomic_features_across_different_α_values
Genes (372): ACE, ACE2, ACP1, ACSL1, ADA2, ADGRG2, ADIPOQ, AGER, AMBP, AMIGO2, AMN, AMPD3, AMY2B, ANG, ANGPTL3, ANGPTL4, ANGPTL7, APLP1, APOA2, APOC1, APOF, APOL1, APOM, ASGR1, ASPN, ATP6AP2, ATRAID, BAG3, BCAN, BCHE, BLVRB, BMP4, BMPER, BOC, BPIFB1, BPIFB2, C19orf12, C1orf56, C4BPB, C5, C9, CA14, CA6, CALB1, CALCB, CBLIF, CBLN4, CBS, CCL11, CCL14, CCL16, CCL19, CCL2, CCL21, CCL8, CCN5, CD109, CD160, CD207, CD28, CD300LG, CD7, CD8A, CD99L2, CDA, CDH22, CDH5, CDON, CEACAM16, CEBPB, CEP112, CEP170, CGA, CHL1, CHRM1, CKAP4, CLEC10A, CLEC12A, CLEC4A, CLEC4D, CLEC4G, CLSTN3, CLUL1, CNTN3, COL1A1, COL3A1, COL4A1, COL5A1, COPB2, CPA2, CPB2, CPE, CPVL, CREG1, CRELD1, CRELD2, CRIP2, CRTAC1, CSF2, CSPG5, CTHRC1, CTSB, CTSD, CTSE, CTSO, CYTL1, DCBLD2, DNLZ, DNPEP, DPP6, DPT, DSG4, EFHD1, EFNA1, EFNA4, ELN, ENTPD5, EPO, EPPK1, ERN1, F11, F12, F3, F9, FABP1, FABP2, FABP4, FAM20A, FAM3B, FAM3D, FASLG, FBLN2, FCAMR, FCN1, FEN1, FGA, FGF21, FGF23, FGFBP1, FGFBP2, FGFBP3, FGFR2, FOLR1, FUOM, GAD1, GADD45GIP1, GAL, GALNT3, GALNT7, GBP4, GDF2, GET3, GFER, GLO1, GOLM2, GP2, GPHA2, GPNMB, GPR158, GRN, GRP, GSN, GSTA1, GUSB, HAVCR1, HEG1, HMOX1, HSD11B1, HSD17B14, HTRA2, HYAL1, ICAM4, ICOSLG, IDO1, IGDCC4, IGF2R, IGFBP1, IGFBP3, IGSF8, IL12RB2, IL16, IL17RB, IL18, IL1R1, IL1RAP, IL32, IMMT, ITGB1BP1, ITIH3, KITLG, KLK14, KLK8, KLRF1, LBP, LDLR, LEP, LGALS1, LGALS3BP, LGALS4, LGMN, LIF, LILRB4, LMNB2, LPL, LPO, LRRC25, LRTM2, LSP1, LTB, MATN3, MB, MBL2, MEP1A, MEP1B, MET, MFGE8, MMP1, MMP10, MMP13, MRI1, MRPL58, MUC16, MUC2, MVK, MXRA8, MYL3, NAAA, NACC1, NADK, NAGK, NCAN, NCS1, NECAP2, NEDD9, NHERF2, NHLRC3, NID1, NME3, NMRK2, NOMO1, NOS3, NOTCH3, NPPB, NPPC, NPY, NRCAM, NRP1, NT5E, NTRK2, NUDC, OBP2B, OMD, OPTC, OXT, PAG1, PALM, PALM2AKAP2, PBK, PBXIP1, PCBD1, PCSK9, PECR, PEPD, PIGR, PLA2G15, PLA2G1B, PLTP, PM20D1, PMVK, PODXL2, POLR2F, PON1, PON3, PPL, PPY, PRAP1, PRCP, PROC, PROK1, PROS1, PRRT3, PRSS8, PSG1, PSPN, PSRC1, PTH, PTH1R, PTPRB, PTPRC, PTPRR, PTPRZ1, PXN, RAB6A, REG4, REN, RNASE10, RNASE6, RNASET2, RNF43, ROBO1, RTN4R, S100A14, SAA4, SAT2, SAXO6, SCARA5, SCARF2, SCGB1A1, SCGB3A2, SCGN, SCPEP1, SDHB, SEL1L, SEMA7A, SERPINA4, SERPINA6, SERPINA7, SERPIND1, SERPINF1, SEZ6, SEZ6L, SFRP1, SHBG, SIGLEC1, SIGLEC6, SIGLEC7, SIT1, SLIT2, SLITRK1, SLITRK2, SMOC1, SNAP25, SNAPIN, SNCG, SNED1, SPON2, SRPX, STX4, TBC1D17, TCN2, TFPI, TFRC, TGFBI, THBS2, TLR3, TMPRSS15, TNC, TNFRSF10A, TNFRSF10C, TNFRSF19, TNFRSF4, TNFSF13, TNN, TNNI3, TOP2B, TREM2, TTR, TYMP, UMOD, UPB1, UROS, VEGFB, VGF, VMO1, VNN1, VNN2, VPS37A, VWA1, VWC2, VWF, WFIKKN2, WIF1

Column: mmc2.xlsx-Supplementary_Data_6-Supplementary_Data_6_Elastic_Net_selected_frailty_related_proteomic_features_across_different_α_values
Genes (223): ACE2, ACVRL1, ACY1, ADA2, ADAM9, ADAMTS8, ADAMTSL5, ADGRG2, ADH1B, ADIPOQ, ADM, AFP, AGER, AHNAK, ALDH3A1, AMN, AMPD3, ANGPT2, ANGPTL2, ANXA10, APLP1, APOM, ART3, ASGR2, BAIAP2, BSG, C19orf12, C1RL, C1orf56, C2CD2L, C3, CA14, CA5A, CA6, CALB2, CCER2, CCL23, CCL7, CCN5, CD1C, CD200, CD209, CD22, CD248, CD276, CD300E, CD302, CD34, CD38, CD59, CDON, CEACAM16, CHCHD10, CHGA, CHGB, CLEC12A, CLGN, CNTN5, COL15A1, COL9A1, CPB2, CPE, CPM, CRIM1, CRISP2, CSF3R, CTSB, CTSV, CXADR, CXCL16, DIPK2B, DMP1, DNAJC9, DPT, DSG4, EFCAB14, EFNA4, EGFR, ENPP5, FABP4, FAM20A, FAP, FASLG, FCAR, FETUB, FGFBP1, FGFBP2, GAL, GALNT2, GAPDH, GAST, GDF15, GFRA1, GFRA2, GGT5, GIMAP7, GNPDA2, GP2, GPC5, GRN, GSN, HAVCR1, HIP1R, HPGDS, HYAL1, ICOSLG, IDS, IGFBP1, IGFBP4, IGFBP6, IGFBP7, IGSF21, IL10RB, IL15, IL18, IL18R1, IL2RA, IL33R, INHBB, ITGA2, ITGAL, ITGAV, KIT, KLK4, KRT18, L1CAM, LACRT, LAIR1, LCN15, LCN2, LGALS3, LGALS4, LILRB1, LMNB1, LPCAT2, LRIG3, LRRN1, MAMDC2, MEP1A, MMP7, MPO, MRC1, MYBPC1, MZB1, NCAM1, NCS1, NELL2, NHLRC3, NME3, NRCAM, NRP1, NTRK3, OBP2B, OGN, OLR1, OSMR, PBLD, PDCD1, PDCD1LG2, PDGFC, PDGFRA, PI3, PILRA, PLAT, PLAUR, PON1, PRG2, PRND, PTN, QPCT, RBFOX3, RBP5, REN, RGMA, RNASE1, RNASE4, S100A13, SCARA5, SCT, SELE, SELENOP, SERPINA6, SERPINA7, SETMAR, SEZ6L, SFRP1, SIGLEC9, SLC39A5, SLITRK2, SMPDL3A, SNCG, SORCS2, SPINK1, SPINK4, SPINK6, SPP1, TACSTD2, TAFA5, TCL1A, TCTN3, TFF2, TFF3, TFPI2, TGFB1, THY1, TINAGL1, TNF, TNFRSF10A, TNFRSF11A, TNFRSF13C, TNFSF8, TNR, TNXB, TPP1, UMOD, VASN, VCAM1, VEGFB, VGF, VIT, VNN1, VSIG2, XPNPEP2

Column: mmc2.xlsx-Supplementary_Data_7-Supplementary_Data_7_Overlapping_Elastic_Net_selected_proteomic_features_associated_with_cardiometabolic_health_and_frailty
Genes (59): ACE2, ADA2, ADGRG2, ADIPOQ, AGER, AMN, AMPD3, APLP1, APOM, C19orf12, C1orf56, CA14, CA6, CCN5, CDON, CEACAM16, CLEC12A, CPB2, CPE, CTSB, DPT, DSG4, EFNA4, FABP4, FAM20A, FASLG, FGFBP1, FGFBP2, GAL, GP2, GRN, GSN, HAVCR1, HYAL1, ICOSLG, IGFBP1, IL18, LGALS4, MEP1A, NCS1, NHLRC3, NME3, NRCAM, NRP1, OBP2B, PON1, REN, SCARA5, SERPINA6, SERPINA7, SEZ6L, SFRP1, SLITRK2, SNCG, TNFRSF10A, UMOD, VEGFB, VGF, VNN1
